Paper: PMC13734883
Gene lists read by software from the paper's tables and supplementary files (Rummagene). Names were converted to human gene symbols, whatever the organism studied; row order is not kept.

Column: mmc1.pdf-3-Unnamed_1
Genes (14): KRAS, TGOLN2, UBB, GNAS, RPS6KB1, SPPL2B, TGFBR2, ESR1, PEDS1, NRAS, ICMT, BBS4, ESR2, IRAG1

Column: mmc1.pdf-4-Unnamed_1
Genes (39): ALG1, ADPGK, PTRH2, GPRC5A, RER1, JAGN1, TMEM41A, QPCTL, APMAP, TMEM130, RDH11, UBIAD1, AHCYL2, RHBDD2, SERPINH1, CUX1, ABHD12, DEFB108B, AGPAT2, TSPO, RGS19, FAM117A, BUD23, CYP7B1, ALG5, CUL1, FZD9, POMT1, REEP4, TMEM33, DLK1, TMEM183A, PIGL, B4GALT6, COX18, TOR2A, GNGT2, RNF123, TEPSIN

Column: mmc1.pdf-5-Unnamed_1
Genes (19): TOR1AIP2, METTL9, HSCB, FASN, SLC33A2, PGS1, FBXO41, NKD2, MED12, ORMDL3, ORC5, FITM2, LRCH4, ERCC2, KIF1A, ELOVL1, NKD1, AGPAT1, NSDHL
